Paper: PMC4022245
Gene lists read by software from the paper's tables and supplementary files (Rummagene). Names were converted to human gene symbols, whatever the organism studied; row order is not kept.

Column: 1745-6150-9-5.nxml--H_Sapiens_protein
Caption: H37Rv PPIs (predicted by the stringent homology-based approach), we summarized the PPIs into Table **9**  Human proteins in Tuberculosis pathway that are targeted by the predicted host-pathogen PPIsCTSDNFKB1CR1ITGB2CD74RAB5ARAB5CJAK1TGFB1CORO1A
Genes (10): CD74 CORO1A CR1 CTSD ITGB2 JAK1 NFKB1 RAB5A RAB5C TGFB1
